Paper: PMC12026360
Gene lists read by software from the paper's tables and supplementary files (Rummagene). Names were converted to human gene symbols, whatever the organism studied; row order is not kept.

Column: cimb-47-00227.nxml-Table_1-Mutation
Genes (5): DNMT3A IKZF1 TET2 ASXL1 EZH2
